Paper: PMC5449392
Source: Rummagene, which extracts columns of genes from supplementary tables. Genes are given as human symbols even where the study used another organism, and not in the table's order.

Column: 41598_2017_Article_2522.nxml--Gene_Symbol
Caption: HCGN genes 4704 and Set C contains genes associated with significantly enriched GO terms (5**3**)  The candidate oral cancer genesHSP90AA1CUL3ESR1HSPA8CTNNB1SRCSMAD3PARK2RELAAKT1ARRB1TRAF2CSNK2A1TERF1PRKDCHTTSIRT1PPP2R1AHDAC5MCM7ITGA4MAPK14CALM3CALM2CALM1NOTCH1PPP2CAFLNARAF1HDAC3IQGAP1PTK2SOX2RPS6KA1PRKCDJAK2CDC42SPTAN1ITGB1
Genes (39): ESR1, PRKDC, RELA, ARRB1, PRKCD, SOX2, SIRT1, RPS6KA1, PPP2R1A, HDAC3, SRC, PPP2CA, HSPA8, CALM2, JAK2, NOTCH1, CSNK2A1, AKT1, RAF1, SMAD3, HDAC5, ITGB1, PRKN, CALM1, TERF1, HTT, SPTAN1, PTK2, CTNNB1, CDC42, CUL3, ITGA4, CALM3, TRAF2, FLNA, MCM7, HSP90AA1, IQGAP1, MAPK14
